Gene lists read by software from the paper's tables and supplementary files (Rummagene). Names were converted to human gene symbols, whatever the organism studied; row order is not kept.

Genes (208): AGR2, AGR3, AKR7A3, ANLN, ANXA9, AP1M2, APOBEC3B, APOC2, ASF1B, ASPM, ASPN, AURKA, AURKB, BCAS4, BGN, BICDL1, BIRC5, BUB1, BUB1B, C19orf33, CA12, CACNG4, CCN4, CCNA2, CCNB1, CCNB2, CD24, CDC20, CDC45, CDC6, CDCA3, CDCA5, CDCA8, CDK1, CDKN3, CDT1, CEACAM6, CELSR1, CENPA, CENPF, CENPM, CENPU, CEP55, CFB, CKS2, COL10A1, COL11A1, COL1A1, COL3A1, COMP, COXFA4L3, CRABP2, CRIP1, CST1, CTHRC1, CTXN1, CXCL10, CXCL11, CXCL13, CXCL9, CYP2B6, DBNDD1, DEGS2, DLGAP5, DTL, E2F1, EEF1A2, EPCAM, EPN3, ESM1, ESR1, ESRP1, EXO1, EZR, F12, FAM111B, FCGR1A, FN1, FNDC1, FOXA1, FOXM1, GALNT6, GATA3, GINS1, GJB2, GPRC5A, GRP, H2BC12, H2BC5, H3C10, H4C8, HJURP, HMGB3, HMMR, HOXC10, HOXC13, HPN, IFI6, INHBA, IQANK1, IQGAP3, ISG15, JPT1, KIF11, KIF20A, KIF23, KIF2C, KIF4A, KIFC1, KPNA2, KRT18, KRT8, LAMP5, LMNB1, LRRC15, MAD2L1, MAL2, MCM4, MELK, METRN, MISP, MKI67, MMP1, MMP11, MMP13, MMP9, MUC1, MXRA5, MYBL2, NAT1, NCAPG, NCAPH, NDC80, NEK2, NHERF1, NKAIN1, NUF2, NUP210, NUSAP1, OLR1, PAFAH1B3, PAQR4, PBK, PCLAF, PIERCE1, PIMREG, PITX1, PKIB, PKMYT1, PLK1, PLPP4, POSTN, PRC1, PRLR, PRR15, PRSS8, PTTG1, PYCR1, RAB25, RACGAP1, RAD51, RET, RMI2, RRM2, S100A14, S100P, SACK1D, SACK1H, SBK1, SDC1, SDS, SLC39A6, SLC44A4, SMIM22, SORD, SPAG5, SPC24, SPC25, SPDEF, SPP1, SQLE, STARD10, SUSD3, TFF1, TFF3, TK1, TLCD1, TMEM132A, TNNT1, TOP2A, TPD52, TPX2, TRIP13, TROAP, TSPAN1, TTC39A, TTK, TUBB3, TYMS, UBD, UBE2C, UBE2S, UBE2T, UHRF1, ZACN, ZG16B, ZMYND10, ZWINT
Column: gkab1114_supplemental_file.txt--Genename
Caption: expressed genes were used as input for ‘Searching by Gene’ in TF-Marker (Figure 4A, **Supplementary Table S1**)  Click here for additional data file

Paper: PMC8728118
